Source: Rummagene, which extracts columns of genes from supplementary tables. Genes are given as human symbols even where the study used another organism, and not in the table's order.

Genes (230): THRAP3, NR2C2, PRPF6, SMC1A, MCM3, BYSL, SENP1, RNF40, EXOSC9, CSTF3, KHDRBS1, ERF, BOP1, PNN, HMG20B, DDX5, XRCC6, STAG1, FOXP1, C9orf78, POLE, CHTF18, EBNA1BP2, WDHD1, DDX47, RBM10, BPTF, PRPF8, GTF2F1, TBL3, RFC1, RRP1B, PRPF3, NIN, CDCA8, CHD4, CCDC86, RANGAP1, RSRC2, CREBBP, RBM3, PPIL4, RSL1D1, RBM15B, USP36, GATAD2B, XRN2, SRRM1, CD2BP2, NOLC1, IMP4, MTA2, UTP6, C19orf47, ARID1A, PRPF19, XRCC5, JUN, SNW1, SNRPA, RBM15, KIF4A, SLTM, MACROH2A2, SF3B2, GTF2I, DNAJC8, IWS1, TCERG1, H1-10, ZNF593, CBX8, SF3B1, CIZ1, RUNX1, RAD17, CPSF6, RBM5, JUNB, CENPB, GTF2E1, ZNF609, DDX46, THOC1, SIN3A, GTF2E2, SAFB, SUPT5H, HDAC1, CDK2, PRCC, SRRM2, NUP153, TOP2B, PES1, NOSIP, NOM1, U2AF2, PRPF40A, HDAC2, DDX50, FBL, GMEB1, TRIM28, DHX9, ILF2, PPHLN1, IK, NUP155, SURF6, WTAP, SLU7, RRP1, PHF5A, SMARCC1, POGZ, DIS3, RSF1, IMP3, EWSR1, NOL11, PELP1, POLR2A, BMS1, ADAR, TCOF1, SNRPA1, ZNF207, BUD13, SART1, DNTTIP2, ISY1, EP300, PPP1R10, NOL6, NOP53, HTATSF1, SMAD3, CSTF2, MTA1, DDB1, MPHOSPH10, TOE1, RBM28, FNBP4, WBP11, ZNF638, NOL7, RBM22, ZNF512, DDX18, DNTTIP1, SF3A1, DDX21, PQBP1, FTSJ3, CSTF2T, RNF20, CSTF1, SMARCD2, TP53BP1, CDCA2, PPIL2, KRR1, NCBP2, CUL4B, GNL3, PPP1R8, U2AF1, GTF3C5, EXOSC5, NOC3L, XRCC1, GPKOW, TLK1, BUB3, PAPOLG, HEATR1, GABPA, NAT10, EMSY, CTR9, CDKN2AIP, SAP30BP, BRD4, NSUN5, DHX15, ACTL6A, ZNF281, PRPF4, CCNT1, ZC3H14, TPR, SF3A3, RBBP6, RBM25, POLDIP3, NFIC, THOC3, KHSRP, MCM5, NR3C1, PSIP1, RRS1, CXXC1, SON, COIL, ZCCHC8, RAD21, AQR, GATAD2A, NONO, SFPQ, UPP1, DDX42, C1orf174, POLR1G, GNL2, RCOR1, CENPT, FUS, TARDBP, TAF15, API5, GTPBP4, NOC2L, ZNF326, KIN, PARP1, CDYL
Column: NIHMS979612-supplement-5.xlsx-Tab_3_True_nuclear_proteins-Gene_Name

Genes (1456): PPP1R2B, KIN, HCFC2, DBR1, PUF60, ZMYM3, SMARCA2, SPECC1L, OBI1, LIMD1, SOS2, CDT1, LYAR, RBM4, ATP8A1, ZFP90, PTBP2, HBS1L, MAFG, PDCD7, RPP38, PRPF18, MPG, PHF6, POLR2L, TTC3, PRDM16, RNASEH2C, STAG1, TIPRL, IWS1, BRD4, SDAD1, POLR3F, MAP1B, NMT1, SKA3, GPATCH11, ZNF830, KDM5C, GABPA, SPATS2L, PTCD3, RFK, TRMT1, ZNF354B, ZMYM2, GEMIN8, PRMT7, SIRT1, SFXN4, RPL21, MAX, RSBN1L, ATAD5, SUPT4H1, UFM1, TTC4, STK25, SETD2, CMSS1, NFRKB, LIN54, ASF1B, FER, ERCC4, ZKSCAN1, KIF22, THOC2, EEF1E1, KDM4A, UPF2, SLC3A2, NOP10, UBTF, PHF2, DDX42, ANKRD17, ZNF622, PACS1, PARG, SNRPB, PGRMC2, INTS2, TOP1, NELFE, HNRNPU, MED13, ZNF687, NOP2, CDK13, EIF2A, TUT7, DHX38, EBNA1BP2, BRD9, TLK1, VEZF1, RBM12, PAK1, NCOA2, RFC1, SUB1, ERH, ZNF112, SAFB2, SSB, NIPBL, TAF9, GSTCD, CHLSN, ABCF2, TRMT11, CORO1B, ARID1A, NCBP3, TBC1D10A, HIRIP3, CAPRIN1, GCFC2, HMGB3, PFDN2, PSIP1, RPL35A, MYSM1, PABPC4, H4C1, NOP56, LARP1, ZNF143, PDLIM1, GON4L, RRP9, TLK2, RMP64, ACTL6B, HNRNPR, RPL15, ZMYND11, LEO1, BRCA1, ZRANB3, CMTR1, TPR, WRNIP1, ATP6V1E1, SRBD1, KAT6B, CHMP5, NCOA6, AAGAB, PABPN1, SLF2, SCAF11, PAX6, KIFC1, GTF3C5, TSR1, E2F7, NOP53, CWC15, EFTUD2, UBA3, UBE2M, USP1, GTF2F2, PPP2R5E, SPAG7, PSME3, BRPF3, SMARCA1, UBAP2L, POLR1B, TMEM33, CHAF1B, NAT10, RBM4B, NUP50, PPIL2, ICE2, NSD3, WAC, HNRNPUL1, NOL10, XRCC1, ASPH, FLNA, KDM2B, SLC25A10, GTF3C1, HNRNPA3, FSAF1, TRRAP, YJU2, ATG4B, MASTL, CHD8, ANKRD11, RRS1, MRE11, EIF5B, IGBP1, GTF2F1, RPL14, SRRM2, GINS4, YY1AP1, COX11, ERP44, USP5, CBX3, CENPB, ZNF668, TTK, GTF2B, ZRANB2, CIZ1, CDK11A, RING1, NOLC1, UPF3B, NUDT5, RPS15A, PCMT1, CBR4, RAP1GDS1, FAM50A, RPL22, COIL, ZNF420, MIS18A, OTUD3, RNF168, UBE2O, SPDL1, SIX4, ACTR8, RPS17, NTMT1, KPNA5, TAF6, EIF4H, PPIL3, MED17, DNAJC9, REPS1, DLGAP5, POP4, REV1, FUBP1, ARRB2, PTPN2, STIP1, HCFC1, WWOX, CCDC137, MTREX, NOL6, CSNK2A1, ZNF280D, ERCC6, DHX40, DLG1, POGK, PHAX, KIF23, DNTTIP2, REPIN1, SENP7, SLX4IP, MTMR1, XIAP, PWWP2A, NOL11, PDS5B, NAP1L1, DDX10, ACIN1, EIF3K, LIG1, RPL6, NSD2, MTDH, PHF3, GLYR1, HMG20A, DGCR8, CHERP, CXXC1, NOSIP, SRCAP, SRP14, RPA3, RAB12, RRP1B, SMCHD1, VPS72, NUDCD1, MSL1, ORC2, ELOA, PABPC1L, BBX, SLF1, TBL1XR1, RNF20, MCU, ELF2, MT-CO2, TRIM24, FANCI, WIZ, RPL7A, PLIN3, CCNL2, PIGU, NKAPD1, BACC1, MAST2, UTP14A, CEBPZ, CFAP54, YLPM1, CHMP2B, CDYL, KHSRP, POLR3B, RPL4, BAZ1B, EIF2AK2, PUS7L, PTDSS1, PLPP6, EXOSC4, SMARCA5, USP7, TMOD3, SETD3, SUPT5H, HEXIM2, BUD31, SH3GL1, RTF2, SRP72, DNAJC8, THOC6, RBM27, NECAP2, UBE2L3, GTF3C4, CSNK2A2, PCNP, SF3A2, PGAM5, RBM25, ZMYND8, EGLN1, PRKACA, TAF1, CIAPIN1, WDR48, NOP16, SART1, NKRF, TRIM28, KMT2C, SF3B1, ELF1, TFCP2, ZFP30, RACGAP1, ARNT, DNTTIP1, SNCA, UTP14C, ZNF292, HSPA4L, UIMC1, AP3M2, HNRNPUL2, PDXDC1, CWF19L1, ZC3H15, ZNF711, PPP6R3, ZNF740, SAP30BP, TANGO6, HDGF, BRD8, SNRNP70, MAP4, EPC1, SCMH1, HASPIN, UBR1, CLP1, PAPOLA, TBX3, WEE1, CCAR1, G3BP1, HMGB2, PHF23, SYDE2, CHD7, ARL6, CAAP1, WDR41, ATPAF2, ZNF423, MLLT10, FADS1, HNRNPF, MORC4, TAF10, MEF2D, BARD1, MCRS1, SETD1B, PPAN, CTR9, RNASEH2B, CFDP1, FTSJ3, MICU2, PINX1, KAT5, EXOSC7, BCOR, ILKAP, SEPTIN11, DMAP1, TBCK, UTP3, BRMS1L, RPL24, ESCO2, ZHX2, BCORL1, STRBP, E2F6, SENP6, ZNF92, NHP2, CRYBG3, RRBP1, CMAS, CLINT1, XPOT, SP1, ZNF391, BRD1, NOAZFP, TRAM1, FBLL1, PDCD11, DPF2, NUP43, PRC1, DEAF1, GATAD2A, SCAF8, AP2M1, RNMT, TAGLN2, TRAIP, CUX1, USP37, EIF2S2, LIG3, MEN1, PPP1R26, CENPC, MEPCE, RPS6, PLRG1, RANGAP1, FLYWCH2, ICE1, ZNF644, POLD3, GTF3C3, PPP4R3A, POLR1F, SENP3, AURKB, TRMT6, RPL27, RBM28, SET, NKTR, G3BP2, CCDC174, GTPBP4, RAB2A, RNPS1, SCAF1, RBM10, MTA2, DDX52, RAD54B, TRIM33, HNRNPD, DHX35, STAU1, C9orf78, KIF4B, ATRIP, PIAS1, TADA1, AGO3, CBX8, ZBED4, MPHOSPH10, BRAP, RPRD2, MAPRE2, RRP12, MFAP1, FRG1, TSR3, MAZ, CRKL, ATF3, GEMIN4, NOP58, LCOR, POU2F1, CGGBP1, DBF4, HDDC2, RTF1, NSUN5, HP1BP3, GTF2E1, SMC5, ZGPAT, USP22, SUGT1, UBN1, DDX31, CDK11B, CDV3, RNF169, SAP130, NAV1, LSG1, GLRX3, RAD51AP1, MTA1, PAXIP1, USP15, RRP1, UTP23, KPNA4, DHX9, THUMPD1, YTHDC2, PAPOLG, BTAF1, AK6, SDE2, CSNK2B, ATP5MG, METTL16, MRPL44, CNN3, CDC27, GLOD4, ATP5MF, RIOX2, QTRT2, GMEB2, NUFIP2, RRP15, EDF1, PRDM2, WRN, CENPV, KAT6A, PAXBP1, ERICH1, MCM9, ZNF516, RBM19, ZBTB9, NOL9, EIF2B4, DDX20, WDR26, AP1G2, U2SURP, MED28, NSD1, NACC1, SUDS3, STK38, KPNB1, HERC5, CHAMP1, MRTO4, UBXN7, NPM1, TLN1, MTF2, MLLT1, FIP1L1, KDM3A, NUCKS1, RPS15, NOC2L, ZC3H4, CDCA8, RRP8, RPL10A, CCDC43, SRFBP1, NUP42, RBM8A, INTS3, COMMD3-BMI1, EIF3J, PHF20L1, KRI1, ELAC2, TRIM25, PRPF38B, WBP11, USP16, CDCA5, MDC1, LIN9, L3MBTL3, FNBP4, BANP, NAP1L4, RIOK1, RNF40, ZNF362, NFATC2IP, DPY30, ALKBH5, H1-10, TAF3, POLE, PEX5, SMARCA4, TRIR, USP28, SNRNP48, KNOP1, DCAF5, ARK2N, TMPO, IPO11, SART3, CSTF2T, AASDH, KHDC4, RPL13A, ANLN, ANAPC1, SETDB1, BCLAF1, MRPS11, USP42, CCNT1, SARNP, ZNF346, USP48, TOMM34, JUN, RPL34, ZFP91, INTS1, PABPC1L2A, KEAP1, ZBTB33, PPP1CA, SRPK1, PHF21A, CHMP4B, PARN, BCCIP, KIF20B, DFFA, KPNA3, LRRFIP1, JUND, GNL2, PUS7, AP3D1, SUPT20H, ZFHX4, DOT1L, MICAL3, KLC4, SNRPD1, CETN2, USP36, MOV10, KIF18A, HOXB9, CEP170, GTF2I, CLK2, ZFHX3, RBBP7, GAR1, POLR1G, PHC3, SLX4, ADNP, SLC16A1, HMGB1, LTV1, NAA40, RAE1, CHD1L, DHX33, RAB10, NOC4L, DNMT1, PES1, UHRF2, MSL3, RCC2, TAF7, SPAST, TP53BP1, PPP1CC, TOPORS, CBX2, YY1, RPL8, TET3, CFAP20, GTSE1, NOPCHAP1, NUDT16L1, NKX2-5, EPS15L1, BABAM2, PPP1CB, ZFP64, RSBN1, ALKBH2, RBPJ, ZKSCAN8, RREB1, RPS19BP1, UTP20, SENP5, ORC3, EIF4B, CABIN1, PALB2, ESS2, SALL1, CHD4, NSA2, NUDC, RBM5, RPL7, WDR44, HLTF, CEP290, SUPT16H, SNRPA1, PRRC2A, MAPRE1, TSHZ1, PCYT1A, ZMYM1, SIN3A, HSPA1L, DGKZ, ADAR, KANSL1, STRAP, DNAJC17, AGGF1, DDX18, PPP4R3B, XRCC4, SP9, ATG2B, SNRNP200, GPATCH4, NOP14, INPP5D, RIF1, LYPLA2, HOXA9, LRWD1, WDHD1, E2F8, FEN1, EZH2, HNRNPA2B1, VBP1, ZNF318, IPO7, ANKHD1, EFHD2, FRA10AC1, RBM6, BRPF1, PHC1, CENPT, DNAJB4, SRSF6, MGA, LTN1, NSRP1, PCGF1, ZFP1, MOB3A, EP400, KDM6A, HNRNPL, EXOSC10, EIF4E2, ILF2, TOX4, NOC3L, PNISR, ZCCHC8, DHX8, AHCTF1, RBM33, ZC3H6, PRRC2C, NUCLEOLIN, PRPF31, ERCC1, SECISBP2, LARP1B, CBLL1, MTCL2, NVL, XRN2, HSPA5, PSMG3, SF3A1, APEX1, KIAA0753, RFC4, CPSF3, HNRNPK, RPS9, SNRPF, DDX54, RAB33B, CACYBP, PIAS4, VIRMA, RPL18, DDX51, SGF29, NSFL1C, JPT1, CWC22, ZNF592, MED1, TRPS1, MSANTD2, NCAPH2, PRIM2, ISG20L2, BRD2, KAT7, RANBP3, DNAJC6, RICTOR, IK, THRAP3, MKI67, MARF1, ZNF746, GTF2A1, LAMTOR1, FLYWCH1, ALKBH4, ZNF205, EIF5A, PDCD5, HMCES, TOPBP1, ANP32E, ATRX, LBR, DAXX, ATF7IP, TTN, PAF1, ZFC3H1, EIF5, EMC3, JMJD1C, SALL2, DNMT3B, ERI1, TFDP1, PRKCB, UTP15, PUM3, ZNF609, CD2AP, COPB1, RAB4B, CALM1, RRP7A, KPNA6, RAD18, GPKOW, YIPF5, TAF5, CCDC86, DCAF12, TSHZ3, CDKN2AIP, ARHGAP19, UHRF1, SUGP2, PAK1IP1, RPS8, RPA1, RBM17, ZNF146, SBNO1, ZNF281, SGK3, DIP2A, DNAJC16, SMN1, CENPF, CHD6, KDM1B, CDC73, SLC25A17, DACH1, PPIL4, FBL, ZC3HAV1, POLR2A, SYNCRIP, LAS1L, DHX57, COPE, ZNF184, EMSY, GTF2E2, AASDHPPT, ATXN2L, AP3M1, ASPM, TSLIG3A, C12orf43, GPATCH8, BAP1, CSTF2, NR2C2, SAP18, SETDB2, RBBP6, BRD3, KIF21B, PSME3IP1, TXLNA, FAM76A, CDK12, HTATSF1, GEN1, PPP4R2, ORC1, REXO4, POLR1C, ARL1, RPF2, TRMT1L, ZBTB10, CBX1, RBM42, POLR1D, PML, ZNF76, PBRM1, BRIX1, C18orf21, EXOSC9, ZFR, ARID3B, MED19, ZNF217, ZNF512B, ATF7, GLO1, CHD5, CLSPN, SCML2, EXOSC5, UBXN4, SRSF4, FKBP7, CPSF2, SIN3B, ARID4B, C1QBP, CHRAC1, REXO1, MIER1, RTCB, PIP4K2C, TAF6L, ISYNA1, RGPD5, NPLOC4, NOS1AP, ZBTB5, THOC1, POLA1, HAUS6, TPX2, SRRM1, GATAD1, SNRPD3, NOL8, RLF, KIF3A, ZNF638, SUZ12, MIB1, RPS25, HNRNPA1, DCUN1D5, NARS1, SMARCC2, RCOR3, PPHLN1, RNF2, IPMK, RAB35, POP1, DKC1, DSN1, PRRC2B, CTDSPL2, TSLIG3B, ARPIN, SAMD1, SAMM50, OTUD7B, IGF2R, ZNF804A, ZGRF1, ACTL6A, L3MBTL2, BAZ2A, USP9X, BTF3, DDX23, LARP7, HOMEZ, WAPL, BCL7B, XPC, LIN37, DONSON, WASHC5, PDS5A, KIAA1143, CSDE1, STAU2, PRKACB, NUP153, RPS26, BLM, SYF2, PPP1R10, RNF113A, EXO1, PPM1G, BPTF, HDGFL2, MLLT6, ING3, NSMCE3, ABCF1, SMC4, NR2C1, AVEN, RBL1, MPHOSPH8, TEX10, PDCL, HEXIM1, DDX50, HELLS, MRGBP, PRDM15, WDR18, KCTD18, SNAPC4, TCERG1, METTL3, ARID1B, DERL2, MBD2, KMT2B, GTF2IRD1, PHRF1, DNAJB6, PHF10, RAVER1, MAST3, SMARCD1, SF3A3, SF3B2, NADSYN1, ZMAT2, ZBTB21, NUFIP1, SPEN, ZNF503, HDAC2, ZNF445, DDX1, RAB4A, SERBP1, KDM4B, RPAP3, CARNMT1, RBM34, ZC3H18, NDUFS8, AATF, WDR33, UBR5, TPTE2, CASP8AP2, PPIL1, PPA1, GTF2H4, STMN1, SUPT3H, IFT56, VGLL4, EED, CTNNBL1, MECOM, EHMT2, SLC16A10, DUS2, NUMA1, IPO8, ZKSCAN4, SUPT6H, COPG2, INO80, MBIP, CCDC12, SACK1H, SLU7, ENSA, SNIP1, LIN28B, GCLM, SOAT1, TM9SF3, UBE2D4, DBNL, TCOF1, RAD54L2, LANCL2, HNRNPDL, TMEM11, ARID3A, VCPIP1, POLR2H, SHCBP1, KTN1, FHL1, COPS5, POLA2, ARHGEF18, DYNLT1, RPS3A, SLX9, KIF18B, POLR1A, FIGNL1, TBC1D17, PDCD4, DIP2B, RNF123, BMS1, RTCA, PRPF19, SPNS1, RAB39A, SRSF9, FOXP1, PPIG, HSPA1A, GCAT, SMARCAD1, ZZZ3, ZC3H8, PRPF3, RNPC3, ZNF512, CTCF, MAGOHB, RBM7, ZMYM4, CCDC9, DHX16, ZNF579, HIRA, NACA, ATF2, TFIP11, CWF19L2, PQBP1, URB1, VRK2, TET1, TATDN2, WDR76, GPHRA, NAB1, RANBP2, OGT, RUVBL1, BRD7, GMEB1, MCM10, SLC4A1AP, PNKP, SGO1, BAZ1A, MED26, ICMT, RMI2, RECQL5, PHC2, HMBS, GATA4, DDX24, PRPF40A, BCAS2, DHX15, PCM1, CALD1, ZNF106, SMC1A, UBE3C, ZNF227, SNCB, DCAF1, AFF4, SELENOI, PRPF8, SH3GL2, STT3B, DEK, PCGF6, TOP3B, NELFA, POLL, TXLNG, DDX56, BUD13, MSH6, CLCN5, SSR3, MBD3, USP11, TASOR, DDX27, WDR5, SMNDC1, BEND3, PRPF4, TBCB, DIAPH3, DIDO1, DDX21, EIF1AX, RNGTT, ABT1, RABL6, STAG2, SNAP29, GIGYF2, STK38L, NPAT, PNN, NCOR1, PSMD8, DYNLL1, DHX37, ARID2, CD2BP2, LRRC59, TERF2, RPL12, YAP1, NCAPH, RBBP4, RPS3, YTHDC1, DUS1L, PCF11, RPS24, HAT1, TAF4, MPHOSPH6, TTC14, CHD3, TCERG1L, NSMCE2, TUBGCP4, INTS13, CHD9, ZNF101, PHF12, PRP4K, MCM2, DPF1, TTF1, TCEA1, ARL15, AHCYL1, CDC5L, MIDEAS, ZNF148, DNAJB1, BOD1L1, SGO2, ISY1, ZNF207, ECD, ZNF322, TMEM115, POLR1E, CWC27, TADA3, ZNF24, NEMF, NASP, MRPS9, KMT2D, ZSCAN25, TAF9B, UBN2, KDM3B, GPX1, BAG2, FAM117B, RAD21, ZNF518B, UNG, CASC3, MBD1, LSM14B, TERF2IP, KMT2E, HNRNPAB, MYBBP1A, STEEP1, YEATS2, RSL1D1, TBL3, DDX41, KLC2, NUSAP1, ESF1, NIFK, MRPS21, CTDP1, WDR36, C14orf93, KRR1, KATNA1, CBX4, VPS13A, RFC2, NPM3, EXOSC3, KIF4A, ASXL2, PPWD1, MNAT1, MTBP, ZNF48, EME1, WDR3, PABPC1, API5, XPO1, PPP1R8, SSRP1, CDCA2, CPSF1, MAP7D3, ATP2A3, MRPS23, HDIP1, ASH1L, COPS2, ZC3H13, TRIP12, KMT2A, ANP32A, QKI, MAT2B, FAM76B, AP3S1, WDR70, ZNF75D, ANP32B, TBL1X, RAD51C, CPSF4, NBN, APTX, SF1, MTFP1, GATAD2B, ZBTB11, CHD2, HMGXB4, EXOSC2, TOMM22, NAE1, ZFAND1, SH3PXD2A, ALYREF, IGF2BP3, FAM169A, APOOL, SMARCC1, DNMT3A, RPL5, ARFGAP1, SPART, NAA35, ZNF777, CKMT1A, RPS6KB1, MPP1, PDAP1, MORC3
Column: NIHMS979612-supplement-8.xlsx-Tab_1_BioID_nuclear_proteome-Gene_Name

Genes (1402): PEX5, DDX42, SCML2, ASXL2, NEK1, CHTOP, ZNF391, DNAJA1, EXOSC4, DOCK7, OTUD3, CHD2, KAT7, SNAPC4, PIAS3, RBM34, CHD6, CDV3, SRP54, TTC3, POGK, MYO5C, INTS13, MSN, PPP1CA, HOXB9, YY1, VCP, DIAPH3, RABL6, DIDO1, GNL2, SGO2, SF3B6, PPP1CB, HIRA, FNDC3A, STMN1, SPTY2D1, TSHZ1, SERBP1, WDR48, ZFHX4, CBX1, ZNF354B, HNRNPA2B1, FRG1, L3MBTL2, MIS18BP1, PAXIP1, CASP8AP2, DDX56, SOS2, ZNF512B, ABCF1, RAD54L, PTBP3, WDR6, ZFHX3, CHD1L, KNL1, CPSF2, MTF2, EIF4E2, CC2D1A, STAU1, MYSM1, ZNF687, TPRKB, CENPP, SYF2, RBM25, CHMP4B, ZC3H4, TDP2, MRPS35, SUPT6H, JARID2, SF1, RAI1, PFDN2, NFATC2IP, PRKCB, FKBP3, IPO8, UBXN7, CTNNA1, EBNA1BP2, USP4, LTV1, TOMM22, SH3GL2, CHD9, TAF5, AFF1, ZNF286A, POLE2, STIM1, NUP50, KRR1, CSTF3, ZNF217, CPSF4, ACIN1, ZSCAN25, BCAS3, NAP1L1, RECQL5, PDS5A, KAT5, NPM3, UBAP2L, ELOA, RBM17, SMARCE1, DHX38, ZNF423, AVEN, TCERG1, PDE6H, ANP32B, SPEN, TP53BP1, RAD51AP1, ZNF445, SCAF11, RAD51C, MAT2B, DGKZ, NCOA1, OBI1, PHC2, IWS1, PPIL2, ANKRD17, MTA1, PABPC1, DDX24, FHL1, PABPC1L, DUS1L, EIF3J, GPATCH11, ANKRD11, PPP1R12A, RBM19, DDX52, RBM12, PES1, DHX57, CGGBP1, TBL1XR1, PAPOLA, NUP42, UTP14A, SRSF9, CETN2, SNU13, NUDT16L1, SLF2, PAF1, PGM2, ORC2, TFDP1, BAP1, MBD1, EIF5, EEF1E1, SENP5, BRCC3, SPAG5, ZC3H7A, MRPS34, EHMT2, BOP1, ZNF92, SLX9, FRA10AC1, TRIM28, PPAN, RPL30, TNRC6A, KDM1A, POLH, BRD3, USP1, DDX10, HMGB2, MYO6, MRPS9, NOP14, CCAR2, ATF7IP, MAPK3, WDR76, BRD2, G3BP1, NUP153, POU2F1, TAGLN2, BRD9, KIAA1143, BRCA1, RNASEH2C, ZNF112, SUPT16H, TNRC18, SARNP, ZNF622, MED19, ZNF518A, AHDC1, TBX1, CDC5L, DDX51, VIRMA, PBRM1, KIF20B, HNRNPL, GRK2, CDK11A, PSMD8, LIN37, DAXX, CMAS, ARPIN, ZNF362, ZMYM4, MAGOHB, EZR, LRATD2, PPP4R2, SDE2, CEP350, COPS5, GPALPP1, STRN, CDCA2, PIAS2, ZNF800, CNDP2, SDHB, PPP1R10, KPNB1, FANCI, ZNF195, CNOT12, ADPRS, IPO11, DNAJC6, GOLPH3, U2SURP, HDAC1, SUPT4H1, EPS15L1, ZNF205, RTF2, TMEM11, CDT1, TOX4, HNRNPA0, LRRC59, QKI, NMT1, RBM22, ZNF8, COPZ1, GPKOW, ARID4B, SNCB, WDR70, TLK2, PHF20L1, ILKAP, VPS72, HMMR, EIF3K, POLDIP3, ZFP1, DNAJC9, KLC4, NKTR, NELFE, DDX27, HNRNPR, ZNF503, SCYL2, EXOSC5, STK38, TRIP4, PAK1, SH3GL1, CD2AP, CKAP2, ZNF106, ANAPC16, CENPC, SYMPK, RPL5, TRMT11, XRCC6, HSPA5, SLC25A17, AGFG1, XPC, ZNF518B, DOCK6, RPS14, SIX4, PRPF40B, NSD3, ARNT, SP9, PAK2, CDC42BPA, SBNO2, NOP10, DERL2, USP37, SPAG7, GPX4, SRP72, RNH1, GIT1, SUDS3, ZMYM3, ZNF101, PRMT5, RPP30, CCT8, USP16, UTP14C, TPM1, MAPRE1, PIP4K2B, ARHGAP35, PLPP6, PRKCA, BABAM2, GSPT1, GLOD4, PRPF19, E2F6, GTF2I, DSN1, PRDX4, RPS25, TAF4, USP36, MPHOSPH10, NUSAP1, TRIM24, DNTTIP2, CDK11B, ASH1L, TPX2, UTP11, NOL7, SMC6, WDFY3, HJURP, ZFP90, TLK1, DCAF12, SET, BCL11A, MYH8, NELFA, KHDC4, SF3B1, HMBS, PHF2, PSME3IP1, ZKSCAN1, GTF2H4, SMARCA1, CRAMP1, DBF4, RBBP5, AMOT, SART1, ASF1B, RPL4, SYAP1, USP48, CENPU, NCDN, ZNF655, XRN1, ZNF384, PTBP2, ARPC4, DNTTIP1, BOD1L1, MED26, BRCA2, YTHDC2, PCYT1A, EZH2, DNAJC17, TSLIG3A, PDCD5, EDRF1, MTDH, FNBP4, ATP5MF, MRPS14, AKAP10, ZMYM2, PTCD3, HDIP1, RAD18, CCNB1, APTX, GYS1, KPNA6, PCNP, ALKBH3, SNAP29, XIAP, CACUL1, CD2BP2, TOP3B, RTCA, NCOR1, SYNCRIP, PDLIM1, ZNF729, TRMT6, GTF2IRD1, ZNF770, PHAX, MPHOSPH6, CAPZA1, HIRIP3, MLLT1, HNRNPDL, BRD8, BAG2, LSM4, ABRAXAS2, RPL10A, LIN54, HNRNPA1, NDC80, DYNLRB1, WDR33, BARD1, YAP1, ZNF516, NACA, ZNF740, EMC7, DCUN1D5, RRP36, FKBP7, EXOSC6, MRPS31, PRR14, METTL3, RNF168, PRPF8, HOXA10, ANP32E, ZZZ3, UBN1, TSPYL1, ZNF430, EXOC7, DLX2, TAF6, AGO2, KDM5C, TSHZ3, MDC1, ATXN1L, ING3, RAVER1, PRPF38A, CORO7, SGPL1, ZBTB11, EXOSC7, DNMT3A, USP42, UBTF, MYH7B, GLRX3, SCAF8, SNRNP40, MBNL1, ZBTB33, SECISBP2, GTF2E2, ARFGAP1, ZKSCAN2, POLR2L, MORC4, PPM1G, PNKP, ZNF711, SEC23B, SMYD3, EXOSC9, ADAR, RPL9, TGS1, GCLM, RTCB, FBXL18, UBR5, KMT2C, LITAF, NEK4, NASP, PHF3, CCAR1, STK3, CENPT, KANSL3, DDX21, NOP16, USP15, SPDL1, PPP1R26, AP3M2, MED17, E2F7, PUS7, SRP14, MRPL43, PIAS4, ZEB2, GTF2A1, SAP30BP, ZNF609, UPF3B, RING1, ZNF318, TTC4, VRK1, CPNE3, GTF2B, KDM6A, UBE2O, USP22, KAT6B, KIF18A, MTCH2, CPSF7, NUCLEOLIN, OGT, GTF3C5, EDF1, CDCA8, ZBTB21, RPA2, SAFB, CPSF1, ENSA, PIH1D1, AASDHPPT, MCPH1, MPHOSPH8, TBC1D22A, CCNL2, EFHD2, CBX3, LARP1, BMS1, VRK2, SKA1, CHD3, NSD2, MID2, MRGBP, RBM5, GTF2F2, LIN9, RBM42, ZNF629, NAP1L4, ATXN2L, ZDBF2, PHF8, NDRG3, SH3PXD2A, ZNF148, USP7, NUP43, GATAD2B, SENP6, TAF6L, NSRP1, C9orf78, LARP4, YY1AP1, HSPA1L, POGZ, OTUD7B, MRPS27, RCC2, NOL9, TPM3, WAPL, PCM1, POGLUT3, PCGF1, PARN, SAP18, AP3S1, PCGF6, ZBTB7A, DDX17, RBBP7, BRD1, MCM2, SMARCC1, KDM4B, CFAP20, TLE4, NVL, JPT1, DDX5, TDRD3, UBXN4, ZNF280D, RCOR3, GPATCH8, TASOR, CHD1, HMGB3, TSLIG2, MAGED2, KMT2D, MAPKAP1, IGF2R, RPAP3, BRPF3, CIAPIN1, DDX23, TET1, ZMAT2, SKIL, RNF113A, ZNF146, RANBP2, STK4, EXOSC8, MAX, TWF2, GTF2E1, SMNDC1, CDC73, TERF2IP, NPAT, HIVEP1, POLD3, NDRG1, CARNMT1, KDM1B, SBNO1, ROCK1, UBAP2, APEX1, HLTF, SPECC1L, SNRPD1, PRR14L, FDPS, EXOSC1, LARP7, RHOA, PRDX1, FXR2, SMOC1, ACTL6B, KPNA3, KLC2, PPARGC1B, MRPL21, GCAT, POLA1, TLN1, SNRPD3, SGK3, USP8, PIGU, CLN6, IGBP1, WDR12, CKMT1A, AK6, TTC9C, NPM1, RBBP8, SERPINH1, BACH1, PPP1R2B, CAPRIN1, VPS8, CDC123, RTRAF, ESRRA, MIER1, SLX4IP, SUGP1, LEO1, NTHL1, BRD4, PARP1, RPS8, HNRNPA3, LRWD1, ZFC3H1, HSPA1A, ZNF777, KHSRP, TRAIP, PML, HSPA8, ZNF638, MAST3, CTR9, ZNF346, MAFG, ASPH, PPP2R2A, TET3, AASDH, HSPA4, WDR62, ZNF624, DHX16, UHRF1, SPART, CDC27, ZNF746, POLR1E, PSME3, GTF3C4, ANP32A, ALYREF, RESF1, RSL1D1, RNF25, REPS1, ORC4, SETDB1, HSPE1-MOB4, SMARCA5, WRNIP1, SHTN1, UBE2D4, KIF18B, BTAF1, SNRPB, PRPF18, HEXIM1, RSL24D1, C12orf43, CHEK1, COX11, PPHLN1, TCF20, IPMK, HAUS3, CDC40, ARMCX3, PIP5K1A, GMEB1, CUX1, NOL10, MIDEAS, ELF2, UNG, NCBP3, CBR4, ZBTB9, DNMT3B, MBTD1, DPF1, BICRA, ZNF644, ORC3, CAMSAP1, RIOK1, BIRC6, SDAD1, RBM33, KRI1, POLR1B, XRCC4, KDM3B, SNCA, SGO1, UPF2, TCEA1, STRN4, KPNA5, EME1, ELAC2, JADE3, PABPC4, THOC6, RIF1, MADD, PPP1CC, CSTF2, RNF20, OTUD4, AURKB, ATAD5, CCDC43, ASH2L, SKP2, RBM8A, GOLGB1, JUND, NOP2, ZMYND11, SGF29, CEP97, RPL12, AATF, DMAP1, RTF1, ATAD2, CENPB, HNRNPAB, MAPKAPK2, RNPS1, RDX, ERCC4, GTSE1, SP2, BRPF1, BLM, HOXA9, E2F8, SMARCC2, TMOD3, POP4, RPS17, NIPBL, PRP4K, ZNF703, FAM50A, NUDC, RCOR1, NISCH, C1QBP, HCFC2, BLTP3B, RFC1, EP400, POLA2, DHX15, RGPD5, GTF3C3, SART3, ATRX, YJU2, BCAS2, CHD5, RPA1, BCLAF1, HEXIM2, DAP3, PTBP1, ZGRF1, CWF19L2, ZC3H8, SMARCAD1, EIF2A, TBC1D17, KIF22, CBX2, COPA, TCERG1L, RPL7A, BCOR, IPO7, XRN2, POLR2E, EPC2, FAM117B, MSL1, ZNG1A, KTN1, GTF2F1, PRPF31, RANBP3, SELENOI, PRC1, PAPSS1, NKAPD1, RRP15, CBX8, RPS6KB1, MBD3, SF3B3, CENPF, ARPC2, RBL1, TANGO6, PAXBP1, MRPS10, KIF4B, RABL2A, RBBP4, DVL2, TMPO, RAI14, TWNK, CLSPN, CHD8, UTP18, EDC3, TOP2A, ESCO2, DEK, SMN1, MAK16, ZRANB2, AP3B1, BRMS1L, MAZ, PPIL4, ERI1, CLNS1A, KMT2E, PRPF40A, PRDM16, GOLGA4, PARG, EPC1, ATXN7L2, FBRS, TADA3, SIN3B, PHF21A, PPP6R3, STAU2, MRPS24, TOPBP1, EIF3CL, EIF5B, ZC3H14, TOP3A, NHP2, CHN1, FOXP1, NCOA2, CDKAL1, STRAP, MYH9, PABPC1L2A, UBE2M, RHEB, ARK2N, GTPBP1, KDM5B, GON4L, LAMTOR1, SNRNP48, FAM193A, LIG3, CLP1, SNX3, TBX3, PALB2, WDR36, PIGS, MAP1B, NUP62, FERMT2, NOPCHAP1, ACTL6A, ICE2, NUFIP1, PHF14, HDGF, EIF3I, RPA3, BAG6, RPS15, SATB1, TASOR2, ZNF830, HAUS8, TAF4B, TFCP2, SRSF10, PQBP1, SEPTIN11, FUBP1, KIF4A, NTMT1, SEPTIN9, DPY30, FER, CKAP4, CCNT1, NAB1, CFDP1, HCFC1, HSPA4L, SP1, SPATA2, FLYWCH1, TK1, NUDCD1, FSAF1, MYO9A, PABPN1, RBM10, SMARCB1, AFF4, MSL3, RSBN1L, PDAP1, ZC3H15, TRPS1, VPS4A, MASTL, CCDC86, RRP1, ECT2, SETD2, IK, WDR73, TRO, PDCD4, ERCC6, VCPIP1, AAGAB, ZFR, SLC4A1AP, HDAC3, MIS18A, CDCA5, STK10, LARP1B, SLU7, RSBN1, CNOT9, GTF3C1, MAP4, RPL24, PUF60, JUN, API5, BANP, SESTD1, RPRD2, DBR1, MECP2, MSI1, CAPZA2, NSMCE1, YIPF4, HNRNPD, CHERP, AHCY, NARF, PPP2R2D, MBD2, ATAD2B, THOC3, SAFB2, SRPRA, MED28, TRIR, PDS5B, POLR2A, GMEB2, RNMT, TRIP12, ZNF420, PDCD7, SWAP70, MBIP, TPM4, POLR1C, SNRNP200, FAM76A, PWP2, PITX1, SSB, PSIP1, ATP5F1B, FAM76B, MCU, DCLRE1B, HNRNPLL, PAPOLG, NUFIP2, VGLL4, CCDC174, NFRKB, DUS2, MBD4, PIAS1, HNRNPK, USP11, CDYL, BCL7B, COPE, WDHD1, GLE1, LANCL2, ZNHIT6, UBN2, SUPT3H, NEDD8-MDP1, QTRT2, GSE1, MAP7D3, ESS2, MCM9, GATAD2A, HNRNPUL1, TAF9, UPF1, BAZ2A, GABPA, RAE1, LCOR, TAF7, POLE, ELF1, NCOA7, CALD1, ZNF521, L3MBTL3, PAK1IP1, ZHX2, TOP2B, GATAD1, EED, MYH7, CACYBP, ZNF227, PBK, NECAP2, ANKHD1, SRRM1, CSTF2T, CSNK2A1, DLX6, CEP170, TAF10, DNAJC16, KDM2B, PPP4R3A, NOSIP, G3BP2, ZNF207, POLL, HAUS6, PDCL, MYH14, INTS14, SETD1B, MCM10, TADA1, COPS2, CSTB, COMMD3-BMI1, SNRPF, CHD4, KANSL1, DHX8, CWF19L1, ZBTB10, SNRPD2, TBL1X, ZCCHC8, PDXDC1, TCF12, WDR75, SEPTIN7, RHOC, ZNF24, CDKN2AIP, PIGO, RRM2, DHX35, UBE2D3, STEEP1, SFSWAP, RLF, ADNP, SUZ12, HBS1L, ZC3HAV1, RABGAP1L, SRCAP, FAT3, TAF5L, SNW1, SSRP1, KIF16B, AP3D1, CCDC138, MAST2, RNF169, ATF3, AP3M1, PMS1, DDX18, POP1, ATG2B, ZNF322, INF2, ISY1, PACS1, SENP7, TERF2, ZMYND8, PPWD1, TENT4B, EXOSC2, AP4S1, UIMC1, HDAC2, CBX5, TMF1, KMT2A, MOV10, ESF1, NACC1, ANLN, MICAL3, HMGB1, CDCA7L, TTC14, TACO1, NIFK, ILF2, CCDC137, H4C1, DSG2, KPNA4, ERH, LRIF1, MRPS22, RNF2, LSM14B, MRNIP, WDR89, TDRD7, THRAP3, GNE, GIGYF2, GABPB1, TMEM115, ZNF76, SAV1, PKN2, PHF23, BRAP, SF3B2, PPP6R2, IMP3, ABCF2, MPP1, MLLT6, CSDE1, RRP1B, TAF9B, LSG1, DPF2, CCDC12, ABRAXAS1, MAPK1, ZNF143, MFAP1, MYL12A, CHAF1A, ISG20L2, RPL6, KDM5A, CASP8, TUBA8, NKX2-5, ICE1, ABT1, SLX4, IFT56, RNPC3, RANGAP1, CSNK2A2, SYNRG, CBX4, SRSF1, DDX41, MRPL44, KDM3A, HDGFL2, GLYR1, NSD1, PAX6, DCTN4, CHLSN, USP5, UTP3, LCORL, BCCIP, TUT7, NUDT5, RPP38, PAICS, RPS6KA5, SUPT7L, GATA4, EFTUD2, PHF12, MTA2, ZFAND1, MRPS7, NBN, VBP1, CDCA7, RMI1, FIP1L1, RFX5, MICU2, TAMM41, ARHGAP19, DDX1, ACTR6, CSNK2B, CDK12, MRPS23, APOOL, RNASEH2A, ORC1, ZGPAT, RPS3A, MED1, ATRIP, TAF3, CYB5R4, ATF2, POLR1G, ACOT13, SERPINB1, ERICH1, CALM1, ZNF268, TSTD2, INCENP, PRRC2A, MTBP, WASL, EIF4G2, PRDM2, BAZ1A, WDR5, CHMP5, EIF4B, NARS1, UBE2D2, RBPJ, TXLNG, ERCC3, CHAMP1, VPS26A, MIA3, BRD7, WIZ, MEF2D, PPIL1, POLR1D, MTA3, WBP11, TFAP4, DFFA, HMCES, TSR1, TBCK, RPL27, BCORL1, BBX, CCDC124, MON1A, PLS1, TCEAL4, CWC27, HNRNPU, CHRAC1, AHNAK, TPTE2, SF3A3, CAAP1, CHD7, STRBP, SUPT5H, SKA3, AACS
Column: NIHMS979612-supplement-8.xlsx-Tab_2_TurboID_nuclear_proteome-Gene_Name

Paper: PMC6126969 (part 4 of 6)
